Source: Rummagene, which extracts columns of genes from supplementary tables. Genes are given as human symbols even where the study used another organism, and not in the table's order.

Genes (7): PRDX3 RRN3 PKM PPIA SPAG1 HSPB1 GSTP1
Column: 41420_2021_Article_804.nxml--Accession_no
Caption: and computational analyses for prediction should focus on the most stable protein, we selected PKM**2**  Analysis of proteomics related to the glucose metabolism in CAFs with overexpressed TGF-βRIIPRDX3HSPB1GSTP1TPISCOF1RRN3PPIAPROF1FGFP1PKM2

Paper: PMC8748622
